Paper: PMC9058017
Gene lists read by software from the paper's tables and supplementary files (Rummagene). Names were converted to human gene symbols, whatever the organism studied; row order is not kept.

Column: clep-14-555.nxml--Performance_Indicator_PI
Genes (6): PI3, SERPINB6, SERPINB5, SERPINA4, SERPINB1, SERPINE2
